Gene lists read by software from the paper's tables and supplementary files (Rummagene). Names were converted to human gene symbols, whatever the organism studied; row order is not kept.

Genes (23): ACTB, ALDOA, CD36, ENO1, GAPDH, HK1, HK2, LDHA, MITF, PDHA1, PDHB, PFKM, PGK1, PGM1, SLC27A1, SLC27A2, SLC27A3, SLC27A4, SLC27A5, SLC27A6, SLC2A1, SLC5A1, TPI1
Column: 41419_2025_Article_8329.nxml-Table_2-Gene

Paper: PMC12847697
